Gene lists read by software from the paper's tables and supplementary files (Rummagene). Names were converted to human gene symbols, whatever the organism studied; row order is not kept.

Genes (81): ACSL1 ACSL5 ACTC1 ADGRL2 ADGRL4 AIF1 ALAS2 ALDOB AMN AQP1 B4GALNT1 C4B CASKIN1 COL11A2 COL5A1 CORO1A CXCL8 CYGB CYP24A1 DHRS2 DOCK11 EDN2 EFHB ELFN2 ESRP1 FBN3 FMNL3 GALT GUCA1B HBA2 HLA-DQA1 IER3 IL12A INHA KRT19 L1CAM LDHD LURAP1L MAF MARK1 MROH7 MUC12 NEURL1B NFKBIZ NT5DC4 NT5E OBSL1 PAPSS2 PCDH1 PIPOX PKP1 PLXNA2 PPARG PRRG2 PTCH2 RBM14-RBM4 REG1A RSPO3 RTBDN S100A9 SALL4 SCUBE2 SEMA3F SEMA6A SERPINE1 SH3TC2 SKIDA1 SLC18A2 SLC26A9 SLC2A4 SLC3A1 ST20-MTHFS TCIM TFCP2L1 TIE1 TP53I11 TRAF1 UNC5C WNT9A ZNF177 ZNF471
Column: 41419_2023_5860_MOESM1_ESM.xlsx-Sheet1-Table_S1_Differentially_expressed_genes_selected_from_RNA-Seq_results
Caption: gene expression between each sample, no significant overexpression or underexpression samples exist (Supplementary Fig. **S1**)  Table.S1

Genes (84): ACSL1 ACSL5 ACTC1 ADGRL2 ADGRL4 AIF1 ALAS2 ALDOB AMN AQP1 ARHGAP11A-SCG5 ATP6V1G2 B4GALNT1 C4B CASKIN1 COL11A2 COL5A1 CORO1A CXCL8 CYGB CYP24A1 DHRS2 DOCK11 EDN2 EFHB ELFN2 ESRP1 FBN3 FMNL3 GALT GUCA1B HBA2 HLA-DQA1 IER3 IL12A INHA KRT19 L1CAM LDHD LURAP1L MAF MARK1 MROH7 MUC12 NEURL1B NFKBIZ NT5DC4 NT5E OBSL1 PAK6 PAPSS2 PCDH1 PIPOX PKP1 PLXNA2 PPARG PRRG2 PTCH2 RBM14-RBM4 REG1A RSPO3 RTBDN S100A9 SALL4 SCUBE2 SEMA3F SEMA6A SERPINE1 SH3TC2 SKIDA1 SLC18A2 SLC26A9 SLC2A4 SLC3A1 ST20-MTHFS TCIM TFCP2L1 TIE1 TP53I11 TRAF1 UNC5C WNT9A ZNF177 ZNF471
Column: 41419_2023_5860_MOESM1_ESM.xlsx-Sheet1-Unnamed_1
Caption: gene expression between each sample, no significant overexpression or underexpression samples exist (Supplementary Fig. **S1**)  Table.S1

Paper: PMC10238427
